Paper: PMC5520731
Source: Rummagene, which extracts columns of genes from supplementary tables. Genes are given as human symbols even where the study used another organism, and not in the table's order.

Column: cddis2017217x1.docx-0-Gene_Symbol
Caption: Click here for additional data file
Genes (19): ATF3, ATF4, DDIT3, DDIT4, EIF4EBP1, GABARAPL1, HSP90AA1, HSP90AB1, HSPA13, HSPA1B, HSPA4L, HSPA5, HSPA8, HSPB8, HSPD1, HSPH1, MAP1LC3B, SQSTM1, ULK1

Column: cddis2017217x1.docx-1-Gene_Symbol
Caption: Click here for additional data file
Genes (11): ATF3, DDIT4, GABARAPL1, HSP90AA1, HSPA1A, HSPA1B, HSPA4L, HSPB8, HSPH1, SQSTM1, ULK1
